Paper: PMC5869018
Source: Rummagene, which extracts columns of genes from supplementary tables. Genes are given as human symbols even where the study used another organism, and not in the table's order.

Column: elife-32532-fig4-data1.xlsx-Fig_4B-Unnamed_0
Caption: Data for Figure 4A, C (flow chamber results for cells from individual experiments) and Figure 4B (mRNA expression in individual experiments)
Genes (5): CCR6, CCR2, CXCR6, CXCR4, CCR5

Column: elife-32532-fig4-data1.xlsx-Fig_4B-Unnamed_1
Caption: Data for Figure 4A, C (flow chamber results for cells from individual experiments) and Figure 4B (mRNA expression in individual experiments)
Genes (12): CCL3, CCL13, CCL14, CCL4, CCL16, CXCL16, CCL20, CCL7, CCL2, CCL5, CCL8, CXCL12

Column: elife-32532-fig1-data1.xlsx-Fig_1B-Unnamed_0
Caption: Data for Figure 1B, flow cytometry results for cells from individual donors
Genes (7): CXCR4, CCR5, CCR2, CCR7, CCR6, CXCR3, CX3CR1

Column: elife-32532-fig1-data1.xlsx-Fig_1B-Unnamed_7
Caption: Data for Figure 1B, flow cytometry results for cells from individual donors
Genes (7): CXCR2, CXCR6, CXCR1, CCR4, CCR10, CXCR5, CCR9

Column: elife-32532-fig1-data1.xlsx-Fig_1B-Unnamed_14
Caption: Data for Figure 1B, flow cytometry results for cells from individual donors
Genes (14): CXCR5, CCR2, CXCR3, CXCR1, CXCR6, CXCR4, CCR6, CCR5, CX3CR1, CCR4, CCR7, CCR10, CCR9, CXCR2
